Paper: PMC7702032
Source: Rummagene, which extracts columns of genes from supplementary tables. Genes are given as human symbols even where the study used another organism, and not in the table's order.

Column: CYTO-97-1052.nxml--Specificity
Caption: Here, we report the development and validation of a **2**  Reagents used for OMIP‐070LineageDead cellsCD45CD14CD19CD3CD127HLA‐DRNK cell identificationNKp46StreptavidinCD16NK cell markersNKG2DCD244CD2NKG2ACD161TIGITCD69CD39CD103CX3CR1CD57CD27CD11bCD38Ki67Granzyme BCD25CD56
Genes (18): B3GAT1, CD14, CD19, CD2, CD244, CD27, CD38, CD69, CX3CR1, ENTPD1, IL7R, ITGAE, KLRB1, KLRC1, KLRK1, NCAM1, PTPRC, TIGIT
